Paper: PMC3645705
Source: Rummagene, which extracts columns of genes from supplementary tables. Genes are given as human symbols even where the study used another organism, and not in the table's order.

Column: ijms-14-07598.nxml--Gene
Caption: and ultimately treatments for MS as reviewed in this single issue are summarised in **Table 1**  Convergence of molecular targets from investigative and treatment modalities in MSHLA-DRCD40IL2RACCL3VCAM1STAT1IL12AIL12BIFNγRTNFαSTAT3IL12RB1Nrf2IL17IL10CD52NFKB1IL6CYP27B1CYP24A1
Genes (16): IL2RA CYP24A1 VCAM1 STAT1 IL12RB1 IL12A IL6 STAT3 CCL3 CD40 NFKB1 IL17A IL12B CD52 CYP27B1 IL10
